Paper: PMC9061772
Source: Rummagene, which extracts columns of genes from supplementary tables. Genes are given as human symbols even where the study used another organism, and not in the table's order.

Column: 41540_2022_Article_224.nxml--Ligand
Caption: expressed ligands upon SARS-CoV-2 infection to DEGs in human colonic organoids exposed to inflammatory cytokines**4**  Key differentially expressed ligands produced by infected immature enterocytes drive the inflammatory process upon SARS-CoV-2 infectionCXCL2CXCL3CXCL10CSF1CXCL11TNFSF13BLAMC2CCL5CX3CL1CXCL8ICAM1IL32AREGTNFB2MHLA-AHLA-BLAMB3
Genes (18): AREG, B2M, CCL5, CSF1, CX3CL1, CXCL10, CXCL11, CXCL2, CXCL3, CXCL8, HLA-A, HLA-B, ICAM1, IL32, LAMB3, LAMC2, TNF, TNFSF13B
